Paper: PMC3513198
Gene lists read by software from the paper's tables and supplementary files (Rummagene). Names were converted to human gene symbols, whatever the organism studied; row order is not kept.

Column: pgpm-3-015.nxml--Gene_Locus
Caption: chromosomes (Figure 1) are being indentified regarding the genetics of RA susceptibility (see also **Table 1**)  Genetic variants demonstrating strong susceptibility to rheumatoid arthritisHLA-DRB1 SEPTPN22STAT4PADI4CTLA4TNFAIP3-OLIG3TRAF1/C5
Genes (6): CTLA4, HLA-DRB1, PADI4, PTPN22, STAT4, TNFAIP3
